Paper: PMC11094098 (part 3 of 3)
Source: Rummagene, which extracts columns of genes from supplementary tables. Genes are given as human symbols even where the study used another organism, and not in the table's order.

Column: 44319_2024_117_MOESM5_ESM.xlsx-SORL1_correlation-second_var
Genes (2164): MRPS33 IDH1 PPP2R5C SH2D4A MFAP1 HSP90AA1 HSPA5 YEATS4 ERO1B TULP4 ACP2 KCNC3 ATAD5 ODF2L STK38L GNA11 NAF1 ERV3-1 NDUFA5 WDR73 CALU TIMM44 KYNU CALHM6 TCF7 SEC61G FUT4 ZFHX3 CSF2RB LYST UIMC1 PCED1B SUMF1 IKZF1 AARSD1 LRRC75A NUAK1 MLH3 TNFRSF1B BTN3A2 SRGAP1 P4HA1 HRH2 VAMP5 CARD6 SLC35G2 PIH1D1 AK1 GZMK CCDC127 PPIA MIDEAS DYNLL2 NPL ZSWIM4 INTS6 SNAPIN CD300A FAM13A SFXN1 CMC4 MS4A4A KIFC2 CD3G MT-ND4 LILRB1 ALCAM ICA1 SRGAP2B SLC1A3 SYAP1 LIMD2 COMMD2 RRAGA TMEM150A PARP2 RNF170 NIN ARV1 GPSM3 GRN MXI1 PTAFR ID2 PROCR MARCKS ATP8B4 CLSTN1 CREG1 ACSM5 USP16 PPP1R3E SPRY1 MED11 OPA3 CNIH4 IPO5 HARS2 CALR MARCHF9 IFI27L2 CCND1 PLAC8 DPYSL2 ACAP1 ZNF117 MYO1F ZNF577 ITGAM GPNMB NOP53 SLA COIL UBE2D4 DNAJB14 NOTCH4 NCOR2 TBC1D10C DNAJC27 TMT1A CECR2 SRF PER1 TRIM4 EDEM2 ASL DCAF15 PRPF4 ACSL4 STAT3 ZSCAN29 AGPAT5 IER5L MAGI1 TXNRD2 SEZ6 ZC3H13 PDK4 STX7 CYP3A5 MFSD1 PADI2 PTPN6 FGD2 NME1 HLA-DQA1 RAB11FIP3 APOC2 CCDC146 BEX2 MARCHF1 EIF4EBP1 SYTL3 ATG5 H2AC6 FZR1 UBE2H ITGA5 HEMK1 OLFML2B TET2 ING2 ANG ZBTB10 MYL12A PDIA4 NFKB2 SLC25A45 APOE SUN2 VMO1 DAAM1 TP53INP2 KPNA2 QDPR TBCE GNGT2 SIGLEC8 GDF11 HLX PCLO RPA3 RCAN3 GLO1 TRMT10B EPHB3 SMCHD1 CD69 TMX3 ANKAR TNRC6B HLA-DRA ZNF37A RABGAP1 ST6GAL1 MMP2 ACTA2 P2RY12 NOM1 RIN3 MAN2B1 ASAP1 SLC35E3 HNMT CEBPD SUGP2 CA11 HERC2 SERPINH1 DISP1 MILR1 PARP8 ATP6V0E2 MAP3K1 CPEB4 DYNC2I1 TRIM22 WAS BET1L TCTN3 PAG1 IL12RB1 ELOB CFL2 H1-0 ANKRD28 MS4A7 MRPS18A NLRP3 NFIA YBX3 SRPRA UGP2 PCSK7 SOX4 MAML2 KCNK6 GSTP1 ANAPC11 CD302 TDG ATP2A2 DCTN2 ARAP2 CIITA EPHX1 EXOC6 SLC6A6 CEP295 LCP1 RBBP6 SNRPD2 RPS18 GIMAP1 MIA2 NAMPT GYPC MZT1 P2RY11 HINT1 PHIP MSANTD4 NIF3L1 EIF5 S100A11 NBL1 PPM1K TAF3 DNAJB6 NET1 CLIP2 TAGAP SERPINB1 PTP4A2 CEP78 PPIB ERAP2 GPAT3 GAPDH THEMIS2 KNOP1 PDCD4 UQCRQ NT5C3A NUFIP2 IVNS1ABP CD86 TMEM88 PHF20L1 IFITM1 RUNDC1 LILRB2 ELF1 NOD1 FBXO22 DNAJC25 ARL17B DDX60 CTBS DDX52 WBP4 EGR2 CH25H KCNMA1 GATAD1 EXOC1 LTC4S CACNA2D4 LANCL1 NAT10 RNF213 CREBRF PSTPIP2 COX20 MERTK MLLT10 GPR65 RFK ITM2C CXCL8 COQ7 RAB20 RPS24 STAT1 SLC3A2 BCO2 ERBIN ITM2B GAS6 TACC1 ZBTB16 EVI2B CKAP5 GPRC5C TRIB1 PTCH2 MRPL15 SPIDR TRIM24 TBCEL PLTP SCARB2 NRP1 EID2 PRH1 TRAK2 RASGEF1B C9orf72 FRMD4B GIMAP2 LRP8 PDE3B GBE1 POLD2 PLK3 AREG CD7 TJP1 GIMAP5 DNPH1 MAP9 UROD ANKIB1 NFKBIZ H2AZ1 SOCS1 SKIC8 HSP90AB1 CYB5D2 ZBTB8A H1-2 MTO1 MT-ND3 TIFA COX6C TUBB4B HSP90B1 BCL2L11 NFIL3 CCL5 CNOT10 ITGB3BP PLRG1 EDN1 NR2C2AP PTPRC DNASE2 FPR1 SERPINE1 SPATA6 NFE2L3 ZDHHC21 CD83 RHOF POLR1F AP1S2 SQLE ANKRD36 SLC2A11 PLAUR BCAT1 LPAR6 MTURN CD74 IFI44L GOLGA4 CAMK2D MAP4K2 KBTBD8 SLC4A8 TMEM106A IFRD1 GMNN HIBCH FADS3 PSMC5 JMJD1C RBM17 PET117 HSPA6 ITPRIP RNF19A FNBP1L SERINC5 PPM1N TNFSF14 EPRS1 HYCC1 TBC1D25 SCIN UCP2 PNRC1 DGKE UBTF TMC8 PIDD1 ACSF2 GATD1 SPRYD7 SLC26A2 ASAH1 LAP3 CD320 GCNT2 CREBZF P4HB TIMM23 GPR34 RPS15 TESC MIMS1 MT1X MT3 EHBP1 TLR6 CDKN1C TNPO2 ARHGAP27 MRAS ARRDC3 FOSB CKAP2 AMN1 TMIGD2 ZFP36L1 NCF2 FTL DZIP1L GNAS GPR82 MDC1 HCLS1 PXK PXMP4 NUCB2 PYROXD2 TENT5A MRPL37 CXCL16 TRIM38 MT-ND1 CAT PRAM1 LCP2 GPR160 CD44 SIGIRR IL16 TMSB4X ARHGAP4 BRCA2 JMJD6 HMGA1 MMS22L TGFBR2 GOLIM4 DNAJB9 CD82 DYNLT2 SGK1 CLDND1 RPS29 RPL23 KATNA1 PRKAG2 VPS53 LEPROTL1 CTR9 WWC3 TMOD2 IL13RA1 CCNL1 ATP5MF KDM1A PHPT1 RALA HLA-A BATF3 KLHL6 SOD1 SEMA4D FNDC3B ADGRG6 FKBP5 TMEM106C RPLP2 TMX4 LPL ALOX15B GSN H3-3A FLT1 STRN OSM PAICS CITED2 EIF4EBP3 CLCN4 MLF1 SLC35E1 LYAR TCOF1 FUCA1 H4C8 SHCBP1 RPS19 RAB13 IL4R HLA-DMB CSF3R LRIF1 ETFBKMT S100A10 EEF1A1 EPS8 NEDD9 DENND3 NUDT14 NAT9 CSRNP1 TMEM38B BMPR1A ABAT FRMD4A MAGOHB CISD1 GNG7 TFAM ARHGEF1 PDE7A CWF19L2 PAXBP1 PYCARD ICAM1 ZC2HC1A CORO1A DYNC1LI2 IFIT2 RPS5 INSIG1 CCND2 H2AJ PEBP1 CDC14A HLA-C BCL6 FILIP1L AKAP9 KCTD12 CD84 RPL41 ARPC1B SERPINF1 ARID5B ENPP4 HINFP ITGB2 TM6SF1 ZFP30 HELB INSIG2 LONRF3 KLF4 BPNT1 PLEK SEC11C MIOS RGS16 ZNF680 B3GAT2 TES OTUD1 GOLGA8B IL6R AARS2 AGAP4 DUSP28 PDE4DIP COTL1 SLC15A2 CDH13 MAP4K4 CSRP1 TMIGD3 LTBP3 LRRC37B AHNAK NHP2 TLR7 DOCK8 KLF6 C1QC CD81 KIF1B NAIP ENY2 CCL4L2 BMP2K SCAI CCDC14 GK TRAF5 TPM2 LILRA2 RPLP1 MUTYH PLCG2 ABHD18 SAMD9L RAN FDFT1 ASPH APBB1IP ZNF711 SLC12A6 PMEPA1 SLC29A3 LMOD3 SEC22C ITPRIPL2 MCL1 MIDN PLIN3 PLK2 RHBDF2 TYROBP DSE H1-10 PIK3IP1 SYT6 ETS1 RPL34 POLG2 LYL1 TFRC PTBP2 TLR4 RPS12 BNC2 CTNS POR FAM43A PPP1CB N4BP2L2 CEP63 DUT ANKRA2 PATL1 RFC2 SULT1C4 AFDN FBP1 ANXA1 PLAGL1 DBF4 MSMO1 LHFPL2 JADE1 ARL5B BLOC1S6 HLA-DMA MED8 N4BP2 EHMT2 FOXO1 RGS1 RPL10 PCYOX1 TMEM176A SACS AFF1 YWHAQ ZBTB37 MT-ND2 FAM110A NBPF20 EPB41L3 CEBPA DOCK2 EIF3J NCF1 NDUFS5 ARHGAP6 MACF1 PPP1R3B PLCE1 CEP290 MFNG YAF2 HES6 BSG CLEC5A PHACTR2 KMT2A CCDC102B MZT2A EVL UNKL ZMYND15 SERPINA1 RNASE1 PLIN2 HMGCS1 TIPE3 H2AZ2 STK17A KRR1 TLR3 MSH5 PPID MSI2 RBM33 TIPARP CMSS1 TPD52 IFI6 CLOCK ALAS1 ANKRD11 IL2RG DCPS USP54 SRGN DUSP23 SP100 CEP68 ARHGEF10 RNASET2 SPIRE1 ZC3HAV1 AK9 ISG20L2 ARL14EP PDLIM5 ACTB PLEKHA5 ATN1 CDK2AP2 ZNF528 CDK6 SYNE2 TNFRSF10D FUS MTRFR DDHD1 MRPL16 UBB CCDC112 MT-CO2 NCOA7 ZC3H8 MVB12B DENND5A AOAH IFT20 ASH1L CHD9 CRYBB1 PLXND1 HSPH1 CAPRIN2 TFB1M CDC42EP3 DNAJC30 EZH1 CPD NICOL1 CFAP20 SYNDIG1 ZNF660 DBI TNFAIP8 DLG2 SAMD4A ZNF467 DSC2 RDH11 POMC CCL4 DNMT1 PLD4 TARS3 LIMA1 CTDSP1 H2BC15 DTWD1 OGT CCDC136 KLHDC4 DPY19L3 ATRX SLC43A2 ELL2 SGSM2 PMPCA PABPC1 VIM FBXO5 IL18 ARMH1 ANXA5 IRAK3 DSTN GMPPA ARSD TYMP VGLL4 CSTB ETS2 SUPT16H JAM3 GAS7 TEP1 RAB40B SRSF7 ZFP36L2 DDB2 SRD5A1 VCPKMT PARVG SKIL HK2 CSF1R NR4A3 CNP MNDA DYNC1H1 EPN2 CIP2A PNN SH2D3C RXRA HHEX NABP1 SPAG16 RPL28 CCNH IFI30 SAMSN1 STARD4 GOLGA8A LIG4 DNAJA4 ZDHHC14 FERRY3 CPNE3 TSPYL2 C1orf56 FAM133B ADAM28 MIF PEAK1 KRABD5 MX1 HSPA1L CARD11 PRR5 ATF3 CPLANE1 MRPS15 CST3 PTTG1 OLFML3 FLVCR1 HERPUD1 LDHD TPM3 ZNF583 NKIRAS1 DOCK10 LYN CLEC7A GORASP1 MIS18BP1 DYNLL1 JAG1 SRBD1 BLVRB LIPG NRP2 DLG1 PIP4K2A PCMTD2 KLF2 CD63 COX6A1 NUPR1 DDIT4 LIMS1 ROGDI RANBP10 RBM47 SH3BGRL3 NDUFAF2 GLTP LRRC25 MLLT11 CD4 ANXA2R SORT1 BPTF NFATC3 HERC5 IDH3A ODC1 UNC5B NUCKS1 IER5 IFITM2 DTYMK ENTPD1 SNX10 FN3K FCGBP ST3GAL5 GFUS RSBN1 ARHGDIB RASA2 RPS27L PELO RASSF2 TRIP6 FAHD2A CASP4 RIN2 B3GALT6 BST2 ZNF331 PTMA HEXIM1 MANF EMP3 RRAS ADRB2 ABL2 HMGN5 LRRC23 DUSP10 HSPD1 RAB27A TMC6 MAGED2 GSE1 NCF4 ICMT NR4A1 TWSG1 MAP3K8 INO80B ZFYVE21 IL7R CCDC7 USP8 ATF7IP2 TBC1D4 PAPOLG CCL3 TRADD RERE PKM FAM20C ENO1 RFFL CTSC ZNF85 AXL ATR GPRIN3 TAP1 TRIM25 HS1BP3 SLC39A6 RFC4 CPVL NDUFB2 SMAP2 EMB IFI35 OPN3 STX4 ME2 ADGRG1 RBM41 GTPBP3 PLA2G4A CX3CR1 NUP155 CCDC32 SFI1 UBA1 UBIAD1 NKTR FAM32A C1orf54 MT2A OXR1 ERCC4 PEBP4 ARRB2 PRDX1 NBDY H3-3B GABARAPL1 SCO1 TNRC6C NR4A2 FOXP1 AVIL CHD3 ARHGAP20 MRPS2 SIRAL2 C5AR1 SIRT2 ZNF75A GSTM3 DUS1L HSPA2 TMEM138 CYCS SAXO6 CRAMP1 ANKRD26 CD14 MYADM SERPING1 NLRC5 CASP1 HLA-F CYB5D1 FADS1 UQCC6 SCYL3 TRIQK DDX21 HNRNPH1 LYZ CELF2 CD48 CEMIP2 IL6 TCEAL4 COXFA4 KIF16B PGK1 TLR5 SIRT1 HIVEP2 LRP6 HIRIP3 PPP1R15B MAT2A RGS10 ABHD5 RAPGEF6 PFKP FCGRT IFTAP DAPP1 RPL23A THAP2 CDKL5 TMEM119 APC NOC2L POU2F2 CMKLR1 UBAC2 GIN1 HLA-DPA1 LTB DLEU7 ZMAT3 YWHAH HTRA1 LRRCC1 AMOTL1 PILRA GPR155 BCL10 FYB1 USP36 RCN3 LDHA ARL6IP1 MTSS1 SEMA6D FKBP11 PIP5K1B GPATCH4 PGM2L1 MAN2A1 LGALS9 EIF2B5 GADD45A TMOD1 ITGA6 DUSP1 PPP1R10 DNAJC11 C9orf85 PA2G4 ZNF799 SELENOS ZNF468 RNASE4 SELENBP1 LRP1 DAGLB HSPE1 RBM48 GCH1 ZNF791 FGD3 LPAR5 SAV1 OLR1 LGMN SLC25A4 CACNB4 CDC42SE2 S100A4 CARS2 EIF2AK2 FCHO2 GTF3C3 HECW2 PTGS1 LMNA MDM2 MKNK1 INHBA IGF1 SKA2 TBXAS1 GCC2 USP40 RPL39 TTF2 EIF4A1 CBLB PROX1 STK11IP SLC9A9 PLP2 HPGDS A2M FOLR2 TLN2 ADAM17 TIMM21 GCLM ZNF395 PRDX4 NIPAL2 RCSD1 CCDC107 PIGK PRIM1 MAZ RTTN GDI1 NAE1 SLC35D1 VPS13A ST8SIA4 LGALS1 TUT7 BBX ACTN4 RPAP2 ARHGAP45 EID3 ZNF43 C1QA CTSS SPCS1 SLC8A1 SP140 EIF4E PPP1R12B APOL3 MGST2 VSIR FUOM MYL6B SKAP2 CNOT2 APOBEC3G S100B PPDPF VAMP8 GLDN POLL INPP5D WLS DPAGT1 ADM ANOS1 APBA2 RAB11FIP1 APOBEC3C ECHDC3 ARHGAP21 BIN2 IL1B PEX13 NME6 RAC2 SMC6 CCSAP LAT2 CDIP1 ADGRE5 MGAT4A FAM219B PABIR1 PIK3CG NSRP1 AP3M2 INSR PEX3 FAM185A TIPE2 SAMD4B DDX24 MCM7 RHOQ UHRF2 CPEB2 TMEM41A SAP30 PIM3 LPGAT1 STIM2 WASL ZMAT1 MRPL40 IL10 PRKCB DDR1 BEST1 GLUL CD2 MTG2 LAPTM5 SPATA13 ABI3 UBQLN4 GIMAP6 LDLRAD4 HIPK2 ZFP36 RPL36 TMEM63A BTN3A1 LTA4H ANP32E RANBP1 BAZ2B CYTL1 QKI IGSF6 HSPA1A ZNF518B ARHGAP9 EIF2S2 ACAT2 HNRNPA2B1 RPS3 CCDC144A MBNL1 NFKB1 NCKAP1L MEF2C HMOX1 ARID4B ST3GAL6 LIG1 SECISBP2L SLC7A5 CEP162 TIMM50 IFI27 GPATCH11 SSR4 GCA CLIC1 JPT1 TRMT6 SPN SHPRH AGPAT4 HACD3 CENPX PLAG1 ALPK1 HBEGF KBTBD12 IRF1 ATP1B3 ARL4A TRANK1 NUDT4 ETV3 STX2 LEPR ERAL1 NIPAL3 LY6E GLCCI1 CD55 TPM1 KMT2C SCPEP1 THEM4 SSPN NSUN6 IL10RA DNAJB4 RAPGEF2 NKD1 EPB41L2 DHX34 JUN CTSH HSBP1L1 H2AX TMEM39B PLBD1 USPL1 PACS2 B2M SLC12A2 SRD5A3 KCNMB1 FLI1 ENC1 LACC1 DGKD CCDC88A FMC1 AASS DCLRE1C CYSTM1 ERMN ALKBH5 SDCBP SGF29 PMAIP1 CHCHD2 ELMOD3 HACD4 MEF2A PRMT9 GIMAP4 RIMKLB RDH5 ARMCX4 ARID5A STAC3 SLC2A5 ARHGAP18 PIK3CD PCNX4 TCF4 HDGFL3 THRA PDIA3 ICA1L KIF3A PSMD1 RCN1 SERAC1 CTNNBIP1 SNX22 PSD3 CARD16 FOXRED1 SERTAD1 FASTK KRI1 UACA NDRG1 RPL26 SYNGR2 SLC20A1 VPS37B TNFAIP2 NLRP1 GADD45B CHMP1B CSF2RA DEF8 FAM107B BZW2 MFSD2A PIAS2 FEM1C HLA-E ZNF302 CYFIP1 CTTNBP2 MPHOSPH9 AGFG1 BCL2 STING1 SLTM SYNE1 SRRT TBX19 WBP2NL SRGAP2C PROSER3 ZNF507 PDPN PTPN4 VSIG4 PLPP6 TMEM156 C8orf33 CLEC2B RUNX3 WDR74 DDA1 PDGFB GK5 DNASE1 TMSB10 BRD2 DRG1 CPSF6 KIAA0319L TAGLN P2RY6 FCGR1A KDM3A P3H1 FRA10AC1 ALDH7A1 VAV1 SLC11A1 ANXA2 CD37 ZFAND2A FKBP4 PREX1 DMAC1 NPC2 DDX3X RHNO1 RALGAPA1 C3AR1 CTNNB1 RXYLT1 RFXAP TRMT61B MYEF2 RNASE6 RHOB MAFB ROBO3 SUB1 DDI2 TNFSF9 LAIR1 PDCL APOL2 USP28 GNB4 ANKH MTAP NFKBID ODAD3 HYAL2 NMB PGBD2 SLC25A37 SFMBT2 CXADR FGD4 CYBB CHIC2 TNK2 HDHD2 BACE1 TRPM2 MT-CO3 CHD7 ZBTB44 DUOX1 IL32 PDS5B CDC25B CD9 TREM2 ATAD2 HELLS BHLHE40 TRA2B ZDHHC13 ATM DOCK7 ARHGAP32 GNA13 SLFN12 KANK2 SOD2 TMEM107 HSPA1B HCK MBOAT1 ICAM3 SPINT2 TNFSF10 RPS15A TPI1 YPEL5 PTGR1 ITFG2 TOR4A TCF7L2 PPP2CB STARD3NL KIF21B DBT PISD HLA-DQB1 DDIT3 SCARF1 RIGI SLAIN1 DDX20 PIGQ GCHFR CYBA H2AC8 IRAG2 SLC35A3 ATP2B1 ABHD14A CLCN6 SETDB2 ERN1 HS3ST1 BTG2 MICB TCEAL9 LMAN1 SLC25A36 C1orf162 TOB2 TENT4A BTBD7 FAS PTER LRRC57 RUNX2 SCOC EGR1 ADORA3 CARF IRF2BPL XPC TMEM161B CCT2 MSR1 TGFBR1 CTSD PPP1R3G B3GALNT2 SMAD7 RANBP2 RUNX1 SNRNP35 HNRNPU TRPM3 YPEL1 FNBP1 USP53 HYOU1 CACYBP CCSER2 MED7 REV3L MID1IP1 PRDX2 CD3E LILRA1 BEX3 TNFRSF12A ZNF431 SHISAL2A LGALS3BP POLR2J3 SLC7A7 MTUS1 UBA3 ARID3A FGGY THAP3 QPRT TTC39C ZNF347 SELPLG SPECC1 GPATCH2L POLR1C CLK1 ZFAND5 HLA-DRB1 KDM6B TGFBRAP1 WSB1 NAV3 IER2 TOP3A MOV10 CAMK2B ZNF618 NUAK2 ENDOD1 B4GALT1 RTL8C CANX ALAD STK10 SATB1 TREM1 PBRM1 KCNQ3 NMD3 ABCG2 VMP1 TSTD1 FHIP2B LPCAT2 TUBA1C GTF2I IRS2 EGR3 CCHCR1 PRDM1 GIMAP7 CBX1 SOCS6 FAM222B CHCHD7 LRRK2 MAPK8IP3 PSME2 RPS28 CARMIL1 ABCA1 KRABD2 HAMP SLF1 ACY3 PDE4A APOC1 GOLGA2 UBE3C NUDT15 ZNF398 BDP1 B3GNT2 POLR1G SLC31A2 PHF1 FCER1G LUC7L3 PTPN7 DARS1 PLXDC1 C12orf75 CD99 RPL21 SUSD3 CD33 NME7 STAB1 HLA-DPB1 RNMT STT3A TNFRSF25 FTH1 WARS1 IRF8 RBM43 TSPAN31 RNF149 LRBA CACNA1A ZEB1 H4C5 MTHFD2L H2AC25 SLC15A3 ZNF708 SRI LRMDA HEG1 ATF7IP IL1A PSIP1 TYW1B AHCYL1 TMEM176B SCD DEPDC5 MT-ND4L BIN1 EID2B GPI TSC22D2 SPNS2 UPP1 SLCO2B1 CHRNE ITPKB ZNF217 TGFB1 SERPINB9 ANKRD37 CASP8 AP1B1 SLC39A10 ITGAX GPR84 SLC44A1 STK26 C17orf67 MEGF9 EFHC1 MAP4 CAPN2 TIAM1 REL IPCEF1 EVI2A ZNF664 DEF6 GAB3 SNN EIF2B2 DNAJC3 PHACTR1 HS2ST1 NHERF1 IFIT1 SAMHD1 BKGD TLE1 CMPK2 POLR2J MLYCD METTL8 ARHGAP22 PBXIP1 IFT74 DDX5 AP4M1 NPIPA1 EFNB2 GCSH STK4 CALM1 KLF9 DTNBP1 LPP PRRT3 SYT17 RPL13 PIK3R3 GLIPR1 DPY19L1 TAGLN2 TTC3 RNASEL LMO7 RPS6KA5 ADGRG5 MYO1G HYI ZNF600 FKBP1A CDKN2D FAM53C POLR2I PCNA HLA-B PRRG4 BARD1 SEC31B KLHL28 SIRT7 RUVBL1 APOBR MT-ATP6 ADAP2 CDKN1A POGZ CHPT1 SULT1A1 ERO1A ZNF230 SNCA BRAP RUFY3 SESN3 IL17RA PAFAH1B3 ALKBH4 CMTM7 ITGAL L3MBTL4 CNTLN HDAC2 NENF UBE3B INPP5F TAF7 ACSL3 OGFRL1 TAMALIN UBA7 SLC48A1 PSAP FCGR3A MLEC FOS C2orf68 CKB PLCL1 TSC22D3 RPS27 CD2BP2 WIPF1 TNF C1QB PTMS TPM4 ARHGEF12 CYTH4 MAP7D1 FAF1 CLIC4 KNSTRN CD276 GADD45G PRKDC TMEM260 TUBA1B RDX BNIP3L DRC9 MT-CYB ADGRE2 LOC102724594 BAG3 PPP1R14B SYK STXBP2 CD93 SRGAP2 PPA1 CEP350 RNF135 ARHGEF40 ETFB FBXO6 PELI1 KLC4 NME4 TNFRSF11A GPATCH1 PSMD14 RASAL3 LIPA OTULINL FABP5 GSTM4 QTMAN DYNC2H1 GAMT FAR2 CPM RNF214 LILRB4 DST RCAN1 RTN4 ZNF3 CCL20 PPP1R37 NINJ1 LY86 CSKMT LRRK1 YWHAE FGL2 ZFYVE16 NEB SQSTM1 EMP2 COX11 BRCA1 SLC16A1 B3GNT5 MYO6 PIK3AP1 PTK2 PHF7 GUK1 SFXN5 TMLHE GGCT GNA15 EIF1 NDUFA8 AMPD3 SLC40A1 JUNB IFI27L1 EMC2 SPRY2 BHLHE41 HMGB2 ALDH1B1 YME1L1 DSCAM PDE4B PDIA6 GNL1 DCBLD2 EIF4A3 PINK1 TRA2A ATP1B1 VEGFA FSCN1 TXN ANKRD44 DUSP2 RELL1 MTHFD2 COQ6 HCST ALPK3 MBP FBXW7 SLC7A8 ZNF493 CCDC91 PRP4K S100A6 MIGA2 BASP1 RREB1 PRKAB2 SC5D EML1 SMC4 GPCPD1 OXNAD1 TXNIP DCAF10 MCF2L TLR1 KLHL42 IL6ST PUS7L FXYD5 C5AR2 CTNNA1 PRKAR2A TLR2 MITF H2AC20 TUBGCP5 ISG15 TFEC CXCR4 P2RY13 GOLGB1 NUP43 PLXNA3 LPCAT4 RIC3 PLEKHG2 CHLSN LRRFIP1 HDAC8 TSPAN3 H2AC19 TRAPPC6B GBP2 SEC14L1 PLXDC2 IL1RAP CCDC9B DDX10 CLEC2D C16orf54 SYT11 RSRP1 IGSF21 H2BC21 ATG16L1 SLC2A4RG CCL3L1 LST1 RB1 PARG CRIP1 CSGALNACT2 LGALS3 POLR2F AMMECR1L PRKACB HMGB1 ADH5 APOL1 STOM IQGAP1 IDS RALGPS2 SIGLEC10 TPT1 SWSAP1 BTG1 LSM5 BIRC3 TSPYL4 SLC2A3 SLC15A4 YBX1 ZNF564 COA6 PARP14 NEK4 TTBK2 CHI3L1 ENDOV SHTN1 PLXNA2 ABI2 TIMP1 SMYD4 CD151 HBS1L ELAVL4 MMP14 ISOC1 ADAMTSL2 MT-CO1 MPEG1 FAM3C CYTIP IFITM3 MTHFR PLAT PTPRE GNG2 CKAP4 GBP3 KIF9 SPP1 ARHGAP24 HAVCR2 FAM162A MT-ND6 C2 IL27RA NPAT RGS18 FMNL1 ZNF449 IFNGR1 MAML3 SCRG1 TMEM245 DHRS3 TNFSF13B POLR2L KLHDC1 RABGAP1L ITGAV CCL2 MINDY2 PTK2B CD53 OAS3 RAMP1 NFATC2 EEIG1 ARL11 MAF ELMO1 RPL3 PIK3R1 ESF1 PIM2 TMEM273 CDK19 NECAP1 SDF2L1 CCDC186 GNLY STK17B SELENOM SVIP MXD1 C3 RPL32 ZBTB20 CDK17 GPM6A PTGER4 APOL6 CTSL PSMA4 KCTD3

Column: 44319_2024_117_MOESM5_ESM.xlsx-TOP_MCSF_corr-Unnamed_2
Genes (13): CX3CR1 A2M MEF2C PLXDC2 GPR34 POU2F2 MIF NAV3 S100A10 TREM2 C3 APOC2 LGALS1

Column: 44319_2024_117_MOESM7_ESM.xlsx-Sheet1-gene
Genes (2187): PER1 PLTP HLA-DQA1 TBC1D2 NDUFS8 DDX27 LHFPL2 SELENOK PRKAR1A MAFG RPS16 RPS3 NIBAN2 OSBPL8 INPPL1 ZNF814 ARPC3 SMAD5 LDHA BIN1 ETS2 FCGR2A SH3BP5 SPRY1 NFKBIA PRKAG2 RBM41 MAFF CEP68 RPL27A PARK7 PILRA RGL2 NDUFA2 GPR183 MAF TMEM156 CMKLR1 SLC35F6 ACTB RPS9 RIN3 NBPF1 TAPBP AFF3 ITPR2 ZNF483 DNAJA1 SAMSN1 JUN QSOX1 KAT6B FAM161A BTG3 UBE2B C1QBP RPL14 HERPUD1 LRTOMT P2RX7 FCGR3A HLA-G IQGAP1 GSTO1 GNA13 CD4 MISO1 YEATS2 RAB3D ADAMTSL2 NUFIP2 GYS1 NUTF2 ARL6IP1 SPTLC2 FTL ATF4 TRPS1 IRF9 TMEM109 IL6ST TBXAS1 SLC25A19 SFPQ AHR SLC25A5 LSM12 NPEPPS DAPK1 TSNAX PLA2G4E MAB21L3 SLC26A2 HMGB2 TGFBR2 HTRA1 DDAH2 SIRPB2 RAB20 GLIPR2 PARVG ADISSP BANF1 ENY2 UBR4 ZNF331 COX5A RNF181 DHX15 NDEL1 ITGAM MEF2C MCL1 COX6C ATXN10 EIF3I TGIF1 TRIB1 MPZL1 DNMT1 PDLIM7 SORT1 LRRFIP1 IFRD1 KIF3A ADAT1 IRF2 RNF14 UBXN2B PARD6G TREM2 ADA2 HTRA4 SUMO3 PPP1R15B SH3TC1 S100A6 CD99 MBOAT7 TBC1D14 HSPD1 PFDN5 SLC75A1 MGAT4A TMBIM1 ITM2C HLA-A UBXN1 EIF3E GIMAP4 PABPC4 CSGALNACT2 ZNF292 HSPE1 HNRNPH2 ICOSLG EIF2A SPECC1 CD36 SERINC5 BLTP1 ACTN1 BACC1 TOM1 ZNF528 IL6R FAU P4HB GOLGA3 ASL SLC2A5 P2RX4 CYP4V2 SPDYE2B HSPB1 ATP6V1H PHAX RRM2 CDC42 FOXL2NB ATP6V0C AKAP9 TNIP1 MBD6 CYTH4 ATP5MC1 RNF44 RHBDF2 RPS17 KCNJ5 SERPINE1 JUND RPS29 TSC22D2 NACA ANPEP KIF1B PSMD12 RGS16 TOB1 PCDH11X HPS5 TOB2 FCF1 COMMD2 RBMS1 METTL21A H3-3B NAMPT ITGA4 GK GAK EIF4G1 HIVEP2 CSNK2B CIRBP ABI3 FCGBP MAP3K13 LRRK1 CEBPD ATP6V1G1 NSUN4 RPS18 MAP3K20 LMNA NDUFB11 PIK3CG UBQLN1 KCNE3 HNRNPA2B1 FGR LTBR MARCHF1 POLR1G AFF4 AARS2 ZNF865 MIF SMS METTL6 PPA1 MROH1 BST2 ZCCHC8 MTDH DNAAF10 PHF20 SLC5A5 EAF1 PPFIA1 MACROH2A1 WASF2 ANKRD12 PLEKHG2 RNF213 DLGAP4 VAMP8 DIP2A INMT IAPP GSTM2 VSIG4 C1D IVNS1ABP FAM13B ARHGAP12 GOLGB1 ATG7 ETV5 SERPINB1 ADAP2 HIF3A CADM1 RASSF2 RCC2 ELF1 ICAM1 RAB1A PGCKA1 EVI5 TALDO1 SFMBT2 NLRC3 IRGQ PPM1G ABL2 XPNPEP3 BHLHE41 MAP2K3 ZNF160 TRIM66 FGL2 SHKBP1 NAIP PECAM1 MS4A10 RAPGEF6 FBP1 RIPK2 DYNLL1 ZSCAN2 SKAP2 CASP4 ZYG11A SKA1 CMBL BIRC6 ZC3H11A ANAPC16 GATAD1 PNPLA8 EPHA10 NF2 MDM2 PRRC2B ITPRIPL2 LRP1 STOM CDK4 LILRA2 SRGN SGK1 HLA-DOA RHOF PNRC1 PCNX1 SRRM2 TM6SF1 OGDH ZFAND5 APOL4 SAMHD1 HSP90AB1 TMSB10 RPL24 LIAS VCAN SEC14L1 ITGAX NDUFA12 RUNX1 SOCS4 APPL2 RBPJ SEC22B EID1 NUDT22 SLC39A10 MAP1LC3B2 RAF1 MRPS16 OSBPL3 KYNU GAA DDX18 SCIMP PRKX AXL ZCCHC4 LSM14A RPS10 C1QC MBD4 RAC2 DBI MCFD2 MIGA1 CALM2 TCOF1 ATF3 LPP EMP3 TFG CAT NCF1 USP3 SF3B5 RGS10 CNOT8 NABP1 CDKN1A CALM3 WDR91 APLP2 SIGLEC8 RPS23 RPS5 FADS1 HJURP SLC16A3 CLK1 ARL8B GPNMB YPEL5 SUGP2 ORAI2 ARID5B SYTL3 ARL6IP4 IGF2R CASS4 MERTK GNAS GBP2 GRK2 SP110 TBC1D2B PRDM1 CNBP RPS25 FNIP1 MEA1 TLN2 ADAM15 TMED2 SLC4A7 NDUFB5 SYK SF3B3 GNG5 RNH1 PTAFR DECR1 RPL12 PLAC8 PSMC4 C1orf162 ZNF681 PSMA3 TUBB ZNF622 CALR MCUB HK3 STMN1 IL1RAP ARL17A ZNF451 TRIM22 RASSF5 ADAM17 CBL TIMM17A SNRPB PLEKHO1 DTX2 ISG20L2 VASH1 RBMX PKM POR CH25H PRCP PHLDA1 CD48 PPP1R3B PRMT2 PCMT1 NOP10 NSL1 MPEG1 FLT1 UBA7 ZKSCAN3 PSMA6 EIF1B PSMD9 NEDD9 CHD7 POU2F2 LGMN MTHFR UBE2I LRRC25 ARHGAP25 H2AZ1 THOC7 CYB5R4 DOCK10 CLTA HPS3 MSN DNM2 PLEKHO2 PFN1 ATP5MJ WIPF3 ARL4C IVD AUP1 PRKCSH SF3B2 MYO1G MOCS3 ELOC RPL7 SMYD4 LYST CHKA SBNO1 ARLN VSTM4 AVL9 VSIR PTK2B LUC7L3 GSTM3 TNFAIP8L2-SCNM1 ARFGAP3 EVI2A GUK1 FLNB ZC3H12D TET2 SLC11A2 STX4 CPVL DAZAP2 ACTN4 ZFHX3 HGS NDUFB3 STAB1 ATP5PO GOLGA4 NAP1L1 UQCRH MVP BCL2A1 NOTCH2 OAS1 JMJD6 VPS13D HLA-DQA2 INF2 CYB5R3 DDIT3 PPIA LIPA TPD52L2 DENND6A TNS3 RPS7 RASA4 VBP1 CHMP1B TSPAN14 YME1L1 RAB11FIP1 CEBPA STEEP1 SIGLEC14 TIMM13 FXYD5 OAZ1 EPB41L2 NR4A2 NEK5 NLRP1 DST RPS15 PAXX FMNL3 EXPH5 OSCAR DEF6 IFFO1 CPM CNIH4 SUPT6H CCNH PIM3 PSME1 FOXN2 PNP ATP6V0D1 HBP1 OTULINL GPR37L1 C14orf119 USP15 SPP1 HNRNPA1 LILRB3 PDIA4 DUSP6 CITED2 TLR7 CAPN2 PLEK SRGAP2 CASP1 TRIO C3 FCGR3B CCL4L1 TMC6 HMGXB3 GUCD1 IRAK3 KTN1 RCSD1 SNRPF COX5B S100A10 SIVA1 SEC24A KPNA2 GNB1 EEF2K GPR108 VIM PSMC5 PTMA PFKP PARD6B PSMB9 ASTN2 STXBP2 FNIP2 ZNF234 GIT2 RPAIN ELOVL5 TYMP EIF3L CHD9 AGFG1 IPCEF1 NFIC EIF4G2 SUSD6 CYFIP1 METRNL TMEM106A AP1G1 WDR1 OPHN1 LRCH4 ZNF772 FXN ICA1L HPSE GLA SP1 CHSY1 FLNA RNASET2 MED13L NOP58 VAMP3 PLXDC2 CIAO2B MS4A6A SHROOM1 HAUS3 RALA ADAM8 PLXND1 SNX19 STK10 CD59 RPL30 RBM39 RNF144B PDCD4 PADI2 DNAJC22 TTC7A LGALS1 PPP1R10 TTYH3 SOCS3 BCKDK NAF1 GLIPR1 CALCOCO1 VDAC1 C17orf75 SARNP NRP2 RAP2B ATG3 SF3B4 TMF1 ATF6 MAP1LC3B SNRNP70 CFL1 SSH2 TCF25 STK17B ANXA5 MYO18A TAGLN2 P2RY12 RPL37A TMEM14C ST6GAL2 SLC35E1 TRIM25 TM7SF3 TAMALIN BNIP3L HDLBP ZNF638 RPL19 ATP1B1 CTDSP1 DKC1 RNF125 BACH1 H2AC19 PPM1K GAPDH IFNGR1 AHI1 TPM4 GYPC DUSP3 TXN HIVEP3 MGAT1 A2M MAPK6 ZMAT1 PER2 CEBPG FOS PSAP NHSL1 UBE2F SEMA4D WBP2 GNG7 ALOX5 CMTM3 MYO15B MAPKAPK3 DAGLB MSR1 ZC3H7A FBXL5 NBPF14 ZNF267 VKORC1 HEATR5B ZNF554 SCD ODF2L RAB13 ST3GAL1 ASAP1 SUSD3 AFG2A RYR1 SNCA RPS12 SESN1 GABARAPL2 PGD AIDA NDUFV2 ASAH1 SLC60A2 TATDN3 WSB1 MANEAL NR4A3 FKBP5 COPG1 ATP2C1 CTSH SELPLG HNRNPH3 LDHB MMS22L DOCK2 CCDC88A CENPN P3H4 NFATC1 CD300C IQCN DENND5A ZNF264 ACTR10 DNAJB9 APBB1IP MAN2A2 UQCRC1 SRSF3 TNS1 CCDC93 PSMD13 RASA1 WDR45B CNTRL ABCG1 SP100 HNRNPC RPS6 GNB4 IFNAR2 ANP32B MEF2D ZNF566 NKIRAS2 ETF1 VDAC2 TCEA1 EPPIN BIRC2 RIOK3 CARD16 TLR6 HLA-DMB CLNS1A MBP CD84 CASP10 RPS10-NUDT3 GSTP1 MYL6 SLC1A5 XPNPEP1 DNAJC14 TUBA1A MAST3 ACTR3 FOSB DOCK4 KCNAB2 EIF4EBP1 POLR2A ZFC3H1 TMEM213 ERICH1 CEP104 PKIB AP2A2 ARID5A ADGRE2 OXR1 PLIN2 UBE3A AMPD3 RFWD3 TAL1 SSB PIK3C2B CD109 ATP5ME RPL5 RBM5 TLR4 USP11 RPS24 SS18 RNMT TRPM2 PDPN NUCKS1 NINJ1 SRA1 PSMD7 RPS6KA1 RAB8A CNEP1R1 CYCS KLHL6 PLEC COX4I1 C3AR1 MPDU1 CTNNB1 ERAP1 EXD1 MT2A C5AR1 C1orf56 SEPTIN6 RPL28 ARHGAP4 SIGLEC7 DCP1A TLCD2 MTMR9 NFX1 MNDA PAFAH2 VDR APMAP TOP1 ARF4 GSG1 SERPINA1 SNX10 FIBP SYNCRIP LENG8 AHNAK GTPBP1 SKP2 ZXDC RB1CC1 POLH GADD45B SCAMP2 CIITA ERP44 ELK4 RNPS1 TRPV1 BLVRB ETFB FTH1 ZMAT3 SMAP2 SEC61G PSMA2 YWHAH GPR34 RPL10 VEZF1 TLR1 COPE OLFML2B DCTN4 INPP5D NAP1L4 RHOB RPS6KA3 PRRC2A ATP1B3 ZNF281 ATM CEMIP2 TAOK3 MAP4K4 SMIM3 RPS4Y1 DOK1 ECHDC1 EVL CXCL2 SSU72 PLCB2 ZNF850 CORO1A SLC9A9 TNFSF13 PLXNB2 MAFB CD276 ATP5PF CUEDC2 ARPC5 SRGAP1 CD63 PSEN1 NDRG1 CD300E GPI SIRPB1 FNBP4 NLRP3 MDM4 SLC7A8 NSD2 LPCAT1 IGSF6 ARPC1B OSTM1 WDFY4 ELL SMU1 SYAP1 PLEKHB2 ATP6V1F RAB27A STK4 PILRB FOXK1 DPYD NEDD8 ARHGDIA DUSP1 TTF2 AP1M1 CD58 NEU1 MRPL3 LIMS3 PKN2 CCDC142 CDK2AP2 TGFBI PTPN11 SDC2 LRRC27 GHITM UTRN DISC1 RHOC G6PD SERPINF1 MICAL1 FGD4 ABCC4 FDFT1 CHMP2A BLOC1S1 RASGEF1B UQCRB RUFY3 TUBB4B ZYX ATF6B ZNF250 FLCN TOMM6 ENAH ATP5MC3 OTUD1 PHACTR2 SLC4A8 SIRAL2 ARID3B MAP1S RAB8B RPL36 PDGFB ENO2 COX7A2L RABGEF1 ARGLU1 PLOD1 DNAJB11 LILRB4 ATP5F1E GATD1 KCTD12 PTP4A1 RAN TMEM119 EGR2 SERPINB9 CREM ITGB1 DNASE2 CSF3R IER2 HEXA SLC11A1 GINS4 RPS19 KLF2 EIF3K SLC9A4 USF3 ITPRIP CDK12 CD33 RPS2 ATCAY CYP20A1 XKR9 CALHM6 SGPL1 LST1 CBX5 FAR1 APOE PICALM NFE2L2 ADIPOR1 FCGR1A RASSF4 DNTTIP2 CHP2 APEX1 TYW5 CAMK2D FBL IL10RB DCAF11 MRPS24 CSTB EML4 GEMIN8 CAPG PRPF6 TMED5 JAK2 SLC35B4 AS3MT S100A9 TRIM38 ACER3 PHACTR1 ZNF492 RPLP1 TAGAP MAP1LC3C GLDN TOR3A HMGN1 FBXL18 ZNF587 SHC1 TMEM107 IMPDH1 COX8A RPL6 FOXO3 ARHGEF6 COX7C KDM5C SLC25A15 DHRS7 MTPN TSC22D3 YBX3 PSMB10 CTTNBP2NL RPS27A SRSF4 IRAG2 RDX GAS6 NDUFB6 SCAND1 SEPTIN9 IKBKB SNURF SULF2 HLA-DPA1 NCKAP1L APP SPPL2A PLEKHM2 AP2S1 HFE GM2A S100A8 RBBP4 GRINA RPL27 CCR1 DTWD2 TRAPPC1 PDK4 CCDC50 FARSA LYZ TMT1A SLX1A CLDND1 ESYT2 HSPA5 CD1D PSMA1 AP1S2 FYB1 DNAJC3 LRRC57 AP5Z1 LPAR5 SLC7A6 HBEGF MAN2C1 RPLP2 GRB2 AQP6 JUNB CCNT1 NT5DC3 RPS27 RPL38 PTPN1 FOLR2 TMEM176B HPCAL1 SLFN13 AMPD2 ARG2 RPL31 DAB2 HUWE1 SH3GLB1 UFM1 RUNDC1 PTGER4 ANXA1 PSMA7 PLSCR1 NBPF11 GABARAPL1 DGKD REEP4 GBP4 REL NAPRT SH3PXD2B CXCL16 SPDYE1 CD44 CISD2 ILK IRS2 COMMD6 SLC36A2 JAK3 ZNF829 B4GALT1 NCF2 CKLF IKZF1 TASL PDE4C SNX6 MMP19 LAMP1 LIMS1 RHOBTB3 SSBP1 SPAST STAC2 GDPD1 FGD2 ZNF780A IL10 AGTRAP RNF166 FSCN1 LPAR6 EIF4E SLC2A3 PIK3R1 SIK1 RTN4 TUBA1C FURIN RPL13 ANKRD44 TRIM14 TAX1BP3 SLC43A3 SELENOS C1QA SELENOP RAPGEF1 FKBP1A ABCA1 CTSL DDX60L TRAPPC5 DDX51 HLA-DQB1 MPP1 DR1 CLEC5A EIF4A3 EPCIP MTHFD2 ZNF738 PLD4 CSK CYBC1 TNFRSF1B ID2 ERO1A RTL8C SASH3 CMTM6 PRELID1 KLF10 DDX6 MAPK1 CD82 SLC25A37 PDIA3 KCNA7 TRMT2B PSME2 RILPL2 SCIN SEC61A1 TXNL1 PRKAB1 UBXN11 TP53 SYNGR2 RGS12 GTF2B SREK1 SLC31A1 SLCO2B1 MEF2A CSF2RA PNRC2 FAM162A HLA-DRB1 CYTIP SRGAP2C TEP1 IL10RA RPN2 CARD19 ZNF43 REX1BD ZBTB43 BNIP3 LY75 TES ZNF445 RPL32 SERBP1 CYBA SRP72 DNAJB1 DGUOK DCK CD163 LSP1 HSD17B4 HSP90B1 PTBP1 PCBP1 NAA50 PLA2G15 SPDYE2 FABP5 CD81 ATP6V1A IRF5 MYD88 CTSD ANGPTL4 FRMD4A ATG16L2 CSGALNACT1 KLF4 ABCF1 LATS1 L1TD1 KDELR1 ZFYVE16 PNMA2 HMGB1 PPIB TMEM167A PYGL BMP2K CANX ARHGDIB RTF2 PTPN7 MCTP1 CRX SH3BGRL3 ADRB2 CHRM3 TMEM209 TBL1XR1 CCNI FAM135A ITGA5 UTP23 ADM HNMT MTMR3 TMEM120B ORC4 AP4S1 DIP2B PTPRJ CCNL1 ZNF714 GIMAP6 PDP1 SHISA9 TKT SCPEP1 GTF2H3 MAGED2 CAST HSPA8 MLANA NXN PPARD WBP11 HNRNPL CELF2 SKA2 CST3 SNRPE MMD PLP2 THBD SAR1A PNPT1 AKR1B1 MEFV SOD2 IL1B GPX1 IQSEC1 ZFP36 COPS3 FBLIM1 MAVS ADCY7 STT3A STAT3 CYP1A2 ZNF652 SSR2 BHLHE40 POU5F1 DDX24 VSIG1 TTC39C SUMO2 L2HGDH CHST11 KLHL5 CSTA KLF7 UBA6 ARF6 PSMA5 ACSL3 PHF21A SYNDIG1 PRXL2A EMD SLC35E2B HLA-E PELI1 EGR1 GASK1B NPM1 SH3RF3 NPIPB3 MS4A7 TSR1 TPCN1 PLK3 DNAL1 DYNLRB1 RPL29 COA1 CD37 SEC61B LRRC59 PTPN18 CALCOCO2 TPI1 SLC37A2 PFKFB3 ZNF710 DSE CEP350 PATL1 RPL35 ST3GAL6 ACOT9 PXN ZNF555 CLDN11 RBM3 SKIL RPS11 PPIF LUC7L ACAA1 CNIH1 SNRPA CCT7 TYROBP CNPY3 PAG1 RLIM TMSB4X RPL17 TMEM120A GNS NUP50 RNF10 ARHGAP1 OSM HCLS1 MCF2L AZI2 ZNF626 CLIC1 DTX3L CCL4L2 ITGAV CD86 CPEB4 PCDH11Y IL1RN BRIP1 DSTN HSP90AA1 RTRAF SAT1 TFRC GON4L PTTG1IP MPC2 LTA4H MTSS1 GLIPR1L2 NCOA3 MGST3 TBC1D8 SOAT1 ENO1 PRKN ADORA3 SCD5 AKR1A1 PJA2 PDIA6 ST6GAL1 PIK3IP1 APBB3 HNRNPDL FLVCR1 WIPF1 DPP7 TXNIP RPL23A EEF1A1 DPYSL2 PEA15 SLC1A3 LEPR NME2 RPSA MYO1F SURF4 TRA2B PGAM5 RPL23 DDIT4 CX3CR1 RB1 DEK FBXO45 OLR1 ILF2 TIMP1 BTF3 GSN MED29 ALG13 GPCPD1 THAP5 RPL18A PLCG2 CD83 CALU MAT2A NFIL3 RPL26 DDX41 TK2 CORO2A C1QB BCLAF1 RPL15 PGAM1 PIKFYVE HMGA1 ATP5MG SLC29A1 ADGRG1 STON2 UCP2 ERP29 MRPL43 POLE3 CIB1 SLX1B LAMTOR3 VAT1 SLA CD302 GNE THBS1 RPS13 ENG SAMD8 TSPO LILRA6 LCP2 PLCXD1 LPGAT1 FOSL2 BCL6 SNX9 TFDP2 RPL7A EGLN2 DFFB SF3B6 ETNK1 SZT2 RABGAP1L UBE2J1 DDX17 UBC ZNF106 HLA-DMA RGCC SPRED1 PDPK1 ZDHHC20 PCF11 PLEKHM3 F13A1 TBC1D16 DENND4C SYVN1 EEF1G ANXA2 ST8SIA4 SHTN1 RPL18 QKI TASOR TPP1 ARHGAP27 RPS14 RFT1 TRIR EIF5A ZNF333 SUB1 GPRIN3 ZBTB3 CXCR4 ZEB2 ACBD7 SLC31A2 KREMEN1 FCAR SORL1 PARP14 SSR4 BASP1 DDX3X LILRA1 SIGLEC10 CYRIA PSMC1 SOCS6 KDM6B TVP23A SNTB2 RPL4 ELL2 P2RY13 VPS29 SERF2 PARP11 PXMP4 RPS3A USP36 CHCHD7 PSMB7 TOMM7 NUP93 ARPC2 PAK1 LSM4 RPL8 CORO1C CKS2 ARL5A ANAPC11 PIEZO1 RPN1 HINT1 UBL3 IFIT3 SLC7A5 ABCC9 SLC15A2 SPN NDRG2 TMEM70 TCF12 KLC1 GLRX TLR10 BRK1 NCOR1 DDX5 BLOC1S2 JDP2 RPL22 PABPC1 ALDH2 B3GNT5 NDUFB10 CCL3 MXRA7 CSRNP1 CLEC2D BTG1 YWHAG ZNF486 PSMB8 SMCO4 BCAT1 IDS TUT7 UPK3BL1 AQP9 TVP23C RBM34 PPP6R2 MGST2 RNF130 PIK3AP1 ARL6IP5 RGS2 CSNK1A1 ITM2B RPS4X CDCP1 CCND3 DAPP1 DERL2 CEP41 CCNL2 RPL10A IQCC P4HA1 LIMD2 CEBPB MAP3K8 NUAK2 CDC42SE1 WHAMM ACSL1 RPL35A GOLIM4 TMBIM4 CD209 PCLAF TCIRG1 RPL3 RTTN PPP1CA UBAP1 LILRB1 RNF170 IDI1 EPB41L3 WDR76 NT5C2 PLAUR IL16 CHD1 DDT SNRPG SNRNP200 TUBB6 ALDOA APOC2 SPIN1 SDCCAG8 PRPF38B TOMM22 TNFAIP3 CNOT7 SLC24A4 GRN VPS26A CD74 IFI16 ATP13A3 GIMAP1 DHTKD1 PAICS POLR2L TIPE1 HMOX1 TADA3 VPS13C GLUL CHCHD2 NMNAT1 GNA15 CCL3L3 PNN CNN2 TAF8 IBA57 SESN3 PIP5K1A ZNF385A ACADSB BLVRA ARAP1 SF3B1 U2AF1 OST4 SLC3A2 ZNF791 MPHOSPH6 PPP1R15A EGR3 SMG7 BRD2 KIAA0930 PTPRE IRAK2 NFKBID MS4A4A MARCKS MAP2K1 ZBTB16 MOB1A CXADR NAA40 BTG2 PRAM1 UGGT1 SRSF7 UBA52 TRAPPC2 HIPK2 SYNJ2BP RPLP0 CTTNBP2 SLC25A39 EIF3F OR7D2 COX6B1 CXXC1 KLF3 GAL3ST4 ITPR1 LIMK2 GPR65 CD55 EMP2 CDV3 WARS1 HNRNPH1 AKIP1 NUP98 MAML2 PTEN RPS26 PIK3CD PHACTR4 SCAI TSTD3P SRSF2 CD151 TNFRSF14 TMEM212 YBX1 C2orf68 LDLRAD4 IFI30 ZNF276 MYLK3 MRI1 FCER1G RANBP9 CUL1 RPS20 LASP1NB CCND1 KLF6 RPSA2 CD68 FNDC3B C19orf53 BZW1 FGF5 HMGN2 RIN2 VAPA CAPNS1 LCP1 PNPO PLA2G12A FKBP8 SLC43A2 NIBAN1 KIAA0319L BCL2L15 HIF1A ZNF562 RPS19BP1 UPP1 NDUFS6 CD53 RPL9 HILPDA RPS15A RHOA SEPTIN7 DCXR HM13 PDE4B ZNF793 LPIN2 SDCBP TIPE3 NRBP1 SWAP70 CLN8 SEC14L4 RXRA POLD4 SPCS2 ADAM28 CTDSP2 FUCA1 TIGD1 ATP5MK TTLL3 HOGA1 MARVELD3 LPCAT2 ZYG11B ZNF260 MFSD1 HAVCR2 GPAT4 PRR11 AGMAT ABHD16A WNT5A AOAH SIPA1L1 RIT1 LTC4S LITAF ANGEL1 MTFMT RBMS2 XAF1 TMEM258 SPATA13 PCNX4 TBC1D24 SEL1L RAB5B PACS2 UNKL ANKRD36B EVI2B XRCC6 KIF11 H2AC18 IDH3B ATP5F1B GALNT2 LIMD1 HMGN3 CHMP4A NAV1 B2M FAAP20 TBK1 PNISR ARRDC3 RAP1A SLC29A3 EIF1 PCNX2 PGPEP1 PTPRC IFNLR1 RPL34 ZNF785 ISCU EEF1B2 NUMA1 AIF1 SLC38A2 RPL37 SQOR N4BP2L2 HLA-DPB1 SERTAD1 BUD31 CD69 CLEC4E PAPOLG ARHGEF39 SPC25 ANKRD10 TGOLN2 RACK1 HK2 STING1 GGPS1 ARHGAP45 EIF3G ZNF490 ITGB2 LAPTM5 CCL5 RNF168 RASA3 AKAP13 MYL12A SPDYE5 DNAJB6 ANKRD36 SMAP1 TGFBR1 SNX13 NUP43 BLNK NPC2 PGK1 RTN3 HSPA1B CLEC4A ARHGAP24 TRIM58 BPTF EFHD2 SBDS SFXN3 SQSTM1 ACADVL NRP1 PRR13 COPZ1 NDUFB9 TMA7 LSM3 MRPL51 CA5B GAPT CABP4 IL17RA DDX21 FCGRT RLF RPS28 MPPE1 IL18 GTF2A2 PSMA4 OAT MORF4L2 KLRD1 RPL13A RPL39 SRSF5 FCGR2C YWHAB STAG2 CFD OGFOD1 IGF1 NRBF2 GPR155 MTF1 RPS21 RANBP2 HAUS2 GPBP1 RBM48 CCL4 ATP8B4 PTGS1 MXD1 HLA-F HLA-DRB5 FAM53C ARHGAP18 OSTC LMAN1 CTSB UBA1 S100A4 BCAS2 ABR KIF1C ZNF737 MPHOSPH8 SPAG9 CXCL8 SMN1 CYC1 HSPH1 CYTH1 ENTPD1 TREM1 RNF207 UBE2D2 LGALS3 FPR1 GBE1 IMP3 CSF1R USP53 STX11 FCGR2B OTUB1 RPS8 C3orf62 NR4A1 DOCK8 MYADM ASPH MKNK1 JARID2 IRF8 MCM5 ZNF117 NKTR CES3 RNF122 NAV3 RABAC1 TRIM13 SLC25A3 S100A11 TUBA1B TIGAR LRRC8C HSPBAP1 AP1B1 PALD1 IMPDH2 THEMIS2 RPL41 SREK1IP1 ARGFX ACTG1 ATP2B1 TMEM176A HLA-C ANKLE1 ARHGAP15 GNAI3 MR1 OCLN SNRPD2 HLA-DRA ARF1 RPL11 AMD1 YWHAZ NFKBIZ DENND3 POMP TNFRSF10B ARRB1 THEM4 IRF1 ASB8 SLC6A6 CD93 KBTBD12 COQ10B PPP1CB IDH2 ZFP14 UGT8 TARDBP RGS1 RPL36A IER3 ADAMTSL4 CYBB SEC11A
